Source: Rummagene, which extracts columns of genes from supplementary tables. Genes are given as human symbols even where the study used another organism, and not in the table's order.

Genes (8): BDNF GUSB ICAM1 KLF4 OTX2 PAX6 RPE65 SIX3
Column: 7022247.f1.docx-0-Human_Gene
Caption: Table S1: primers used in quantitative RT-PCR experiments. Supplementary Figure 1: detection of cells in the subretinal space on the day of ASC transplantation in the NaIO3 mice model  Click here for additional data file

Paper: PMC8548122
